Paper: PMC9217740
Gene lists read by software from the paper's tables and supplementary files (Rummagene). Names were converted to human gene symbols, whatever the organism studied; row order is not kept.

Column: fcimb-12-873253.nxml--Cytokines
Caption: on the prostaglandins and proteases to induce the common pathway of parturition (Figure 3, **Table 2**)  Roles of cytokines in human pregnancy complicationsIFN-αIFN-γIL-1βIL-2IL-6IL-10IL-15IL-17TNF-α
Genes (5): IL2, IL10, IL15, IL6, IL17A
